Paper: PMC7377160
Source: Rummagene, which extracts columns of genes from supplementary tables. Genes are given as human symbols even where the study used another organism, and not in the table's order.

Column: ol-20-02-1345.nxml--Hub_gene
Caption: has six hub genes, and the cisplatin plus topotecan group has five hub genes (**Table III**)  Combination of two chemotherapy drugs resistance group hub genesEDIL3CD53SLIT2NRASEFNB2HAPLN1TFPI2PROCRROBO2COL11A1
Genes (10): CD53 COL11A1 EDIL3 EFNB2 HAPLN1 NRAS PROCR ROBO2 SLIT2 TFPI2
